Gene lists read by software from the paper's tables and supplementary files (Rummagene). Names were converted to human gene symbols, whatever the organism studied; row order is not kept.

Genes (17): RPS24 RPS28 RPS16 RPS5 RPS21 RPS13 RPS18 RPS26 RPS29 ID1 PSMD1 RPS25 RPS20 RPS17 RPS15 RPS27 RPS19
Column: pgen.1002687.s010.docx-0-Supplementary_Table_2_Genic-CNV_and_coding_sequence_CDS_mutation_profile_of_HSCR_syndromic_patients
Caption: regarding the associated anomalies and known CDS mutations in HSCR genes were listed in **Table S2**  Genic-CNV and coding sequence (CDS) mutation profile of HSCR syndromic patients.(DOCX)  Click here for additional data file

Paper: PMC3349728
